Gene lists read by software from the paper's tables and supplementary files (Rummagene). Names were converted to human gene symbols, whatever the organism studied; row order is not kept.

Genes (52): ADAM12, ANXA1, ATM, BAK1, BARD1, BMI1, BNIP3, BRD4, CDK6, CELF2, COL1A1, DAPK1, EIF4A3, EIF4EBP1, F11R, FHL2, FKBP5, FOXD1, GFPT1, HK2, HOXA10, HSPA5, IFITM1, IGF1, LAMP3, NFE2L2, NRF1, PADI4, PDIA6, PDRG1, PEBP1, PRC1, PRKDC, PTEN, PTPRD, RAB14, RAD51, SIRT1, SMAD7, SP1, SRSF2, STMN1, TEAD1, TIFAB, TNFAIP3, TP53, UBQLN1, UNC13C, WNT2B, XIAP, ZEB1, ZNF621
Column: Table2.xlsx-molecular_mechanisms-Target_mRNA_miRNA

Paper: PMC13598711
